Paper: PMC13458310
Gene lists read by software from the paper's tables and supplementary files (Rummagene). Names were converted to human gene symbols, whatever the organism studied; row order is not kept.

Column: v1.xml-Table_2-Target; v2.xml-Table_2-Target
Genes (5): PARP10, PARP11, PARP16, PARP14, TIPARP
